Paper: PMC7573551
Gene lists read by software from the paper's tables and supplementary files (Rummagene). Names were converted to human gene symbols, whatever the organism studied; row order is not kept.

Column: Data_Sheet_4.xlsx-diff_mRNA-HERC6
Caption: differentially expressed in IFI44-high expression group compared to IFI44-low expression group (Figures 6A,B and **Supplementary Table 4**)  Click here for additional data file
Genes (623): OCA2 KCNG3 HERC5 SV2A MALRD1 MYO3A LRRN1 RGSL1 TBX4 DSCAM EMILIN3 CGNL1 ACE2 DCHS2 IGFBP5 CTTNBP2 KYNU DDX60 CDSN CLIC6 IDO1 CST4 LCE5A CLDN24 SYNDIG1 SLC9A2 FGFBP2 CCSER1 PELI2 UGT1A1 WARS1 NUPR2 SLCO4C1 KCNJ11 KLHDC7B PBX1 MYH11 LONRF2 FZD7 HLA-F PTPRS BST2 IFNK HLA-B FOXA3 MS4A15 RIMS4 NCR3LG1 FMN2 UGT1A6 CLDN3 NKAIN2 TRPM5 CRACD NPPC SEMA3E LTF KCNC3 NTS PAX1 ZNF683 LRRC18 CXCL11 ESRRG GREM2 CSAG2 NBEA ADH7 LRP1B TRPV6 GALNT5 APOL1 CCDC74B KCNK15 GYG2 NRCAM PNPLA3 MGAT3 NXPE2 PYGO1 LSAMP CYP26A1 SLCO1A2 IL20 TMEM108 PRSS21 PDCD1LG2 PRPH ANKRD7 IFNG MUC4 IGFBPL1 BMP3 GFRA3 PNMA8A IFIT5 ROBO2 RGS20 GPLD1 MRAP2 PLCXD3 GPX2 TOX3 SOX21 OGDHL RPE65 CACNA1D SAA1 CLU RIMKLA NRXN3 ENPP1 GLS2 MPPED1 FGF14 PKDCC IGSF11 ELAPOR1 TSPAN8 PNLIPRP3 AGR3 APOL3 MSI1 WNK3 DACT2 CRHR1 VTCN1 RPS6KA6 KASH5 MLXIPL WSCD2 KLHL23 SEC14L4 IFNL1 SOX5 USP18 B3GNT6 SLC60A1 GULP1 ADCY2 UMODL1 AR POU3F1 CASKIN1 C3orf70 ITGBL1 FGF13 CDO1 LY6E FRRS1L USH1C ABCA3 ALDH1L1 XAF1 OAS2 OXGR1 GBP5 TMEM200C ABI3BP PRSS35 NHSL2 PLAAT1 ART5 CNTN1 NUDT11 HOXB2 SLC16A14 NEXMIF MPPED2 BATF2 LAG3 SLC27A6 STAT1 LIPK CCDC190 SAA2-SAA4 CFAP47 FOXI3 CST2 PLD5 GPR63 CCL5 RSPH14 COMP SEMA3D ELAVL2 AMN SIX2 OR2W3 AREG MT1E IFNE NAP1L3 ISLR2 GLB1L2 VWDE PPM1L OR56B4 NOVA1 CLGN HID1 KLK5 KRT19 NTRK2 SLIT3 CCKAR CAPN13 CNTN4 NAALADL2 NTF3 ABCA13 GRIK2 TRIM2 GZMB PLA2G4E WFDC2 GBP4 POU4F1 KCNK12 PODXL2 ECRG4 GABRG3 CSMD1 FRY ZBTB7C ZDHHC2 IFITM3 PAK5 CFAP91 CAPN9 RGS7BP PLA2G2F FASLG ERN2 PXYLP1 COL21A1 FABP5 CYP1B1 CCDC60 MEFV NPTXR CHDH NRXN1 RAI2 HOXA13 CBLN2 ZNF853 C7 PLAG1 DMRTA2 TAFA5 FXYD6 EYA1 PSMB9 CASP5 IRF7 C9orf152 TBX5 OAS3 ARL14 MPV17L GDA TAP1 ROPN1B TEX15 FADS2 IFITM1 PKIA FAM25C PRR36 NTRK3 ELN FGF10 UGT1A7 GCNT2 CNTNAP2 EFHC2 LGI3 CCDC80 PARP9 PNCK DGKB XKR5 CA2 PALM2AKAP2 SOSTDC1 TUB TMEM229B SLC16A11 CHP2 IFI27 ALDH1A1 FBXO15 ENO2 KCNB2 IFIT1 OAS1 VCAN SLC6A11 CACNB4 FAT3 PCYT1B POMC ST6GAL2 LAMP3 VEGFC DMRT2 CNFN ASXL3 STK33 SCG2 MMP1 TYMP B3GALT5 FGF12 IGSF9B TTC6 NMUR2 WNT2B PDE4C TTC28 CILP2 LUZP2 GNLY BEND5 CST1 SHISA6 DIRAS2 MFSD6L GLDC BHLHA15 ARHGEF26 ALKAL2 CASP14 LDLRAD1 PAEP HMCN2 CXCL10 MYO5C FOXJ1 WNK2 RBP7 SCTR SSTR1 DCHS1 PPARG CYP2F1 FGF16 ETV7 CHL1 MAP7D2 KLRC1 ULBP1 CACNA2D3 SARM1 CHST9 CNTN3 FSTL4 GBP1 ARNT2 SMOC2 SHROOM4 COL19A1 SNAP91 PRKAA2 SBK1 PLCB4 FOXP2 RNFT2 TNFRSF11B ISG20 SSTR5 ATRNL1 PTN CXCL9 BNC2 ADD2 SLC13A5 OLFM1 NUDT10 CLDN8 SNED1 ALDH3A1 PCDHAC1 DCLK1 FAM3B PCDH19 HTR7 FILIP1 EFNA2 EPSTI1 KLRG2 CACNA2D1 APOBEC3A IFIT2 RHEX CCDC85A KLRC2 KISS1R KRTDAP UGT8 C20orf141 KRT75 TRIM22 IGSF10 IL12RB2 SYNE4 SLC34A2 IRX6 GABRB2 PLEKHG4 TMPRSS2 PIANP TNFRSF10D RTP4 EPCAM MT2A FBN3 FRAS1 UPK1B AIM2 SP110 CYP4F12 PPM1H IFIT3 GATM SUSD4 CLDN10 RSPO2 PWWP3B TMEM178B SFRP4 HELZ2 STXBP6 ZNF157 MFAP4 GPRC5B NALF2 EML5 SAMD9L LOXL4 SALL2 IFI35 FAM216B PTGIS CCDC185 WNT7A TGM1 CP ZNF813 HOXB13 FEZF1 OSR1 SEMA6D KPLCE CLDN20 SPINK6 RSAD2 AGBL4 CPA4 CCDC187 RNF222 SH2D5 SYT3 CLEC2L DAPL1 BPIFB1 DDX60L DACH1 GPR27 NLRP2 HUNK PRKD1 ENTREP2 RPRM CFTR DIPK1C PTH2R PODN SMIM10L2A CMPK2 IFI6 COL10A1 MX1 CALHM6 GRM7 ZBP1 GPC3 COCH FSIP2 PIP5K1B RUFY4 KCNJ16 CCDC177 ISM2 ISL1 ABO SV2B CAND2 FAM171A1 POU2AF3 ADCY5 PLEKHG6 SLIT2 MYRF BEX2 RIPPLY3 SLC35D3 PRELP PCOLCE2 IGFBP6 IL1A CD79A NR3C2 IL12RB1 EREG AMOT PRND FARP1 SLC2A10 IFIH1 CNR1 ATP12A PTPRT HEPHL1 AK7 PPP1R9A B4GALNT2 CSMD3 ANGPTL5 SCUBE3 NRK DNAH11 SLITRK5 RBP4 EPGN PGCKA1 METTL24 IFI44 AFF2 TGFBR3 ARFGEF3 CLSTN2 IFI44L NTN3 C2orf72 SRSF12 KSR2 HSH2D SNX31 PCLO RNF150 CNNM1 EMX1 VPREB3 HLF HS3ST5 FAXC SLC1A7 OGN NPY1R DYNC1I1 MEGF10 GLI2 GZMA PRDM6 ISG15 PLPPR1 ZDHHC15 FOXA1 FYB2 B4GALNT4 CACNA1B YBX2 RIGI NPR3 EYA2 TRIML2 MIXL1 ADRA2B KERA GABRB3 ERBB4 GLRB NT5E SGCD KCNH1 MYH14 UBE2L6 FREM2 DRD1 OASL LHFPL1 C8orf88 CHST6 NKX2-3 CCDC110 CSAG3 SLC9A4 ATP4A TLCD4 KCNH8 EPHA6 CHRM3 RCOR2 MX2 KIR2DL4 TSPAN7 ALPP AADAC C14orf132 POU6F2 UGT1A10 SP9 CSRNP3 DNAH2 CCDC194 LHX1 SOX2 GOLGA6L7 SAMD12 CNKSR2 ANKRD6

Column: Data_Sheet_4.xlsx-CeRNA-b
Caption: differentially expressed in IFI44-high expression group compared to IFI44-low expression group (Figures 6A,B and **Supplementary Table 4**)  Click here for additional data file
Genes (21): FAT3 ZDHHC2 FASLG IGFBP5 MUC4 WNT7A TUB PLAG1 KLHL23 CPA4 TGFBR3 BMP3 PCDHAC1 PTGIS HERC6 EREG IFNG CYP1B1 PRKAA2 STK33 MT1E

Column: Data_Sheet_1.xlsx-GO_genes-IFITM3
Caption: GEPIA database, among which 60 genes were distinctly expressed in HNSC (Figure 3A and **Supplementary Table 1**)  Click here for additional data file
Genes (51): ADPRS IRF7 IRF9 SP100 OASL HLA-A PHF11 LAMP3 DHX58 TRIM5 NT5C3A B2M GBP1 NLRC5 TAP1 TRIM34 SHFL HLA-C PSMB8 LGALS3BP TDRD7 LY6E PSMB9 PLSCR1 SLC15A3 UBE2L6 ISG20 IFITM1 C4orf33 RNF213 LAP3 PSMA5 HLA-F PARP9 PSME2 IFI6 FBXO6 CXCL10 OAS1 MLKL HERC5 TAP2 STARD5 SLC25A28 ETV7 PML ZNFX1 HELZ2 CASP1 SP110 RTP4
